Paper: PMC10950508
Source: Rummagene, which extracts columns of genes from supplementary tables. Genes are given as human symbols even where the study used another organism, and not in the table's order.

Column: mmc1.xlsx-S2-COVID-19_Clinical_annotation-Gene
Genes (59): ABCB1, ABCC1, ABCC2, ABCG2, APOB, APOC3, APOE, ASPH, BMP7, CALU, CD69, CES1, CTLA4, CTNNB1, CYP1A1, CYP2C19, CYP2C9, CYP3A4, CYP3A5, CYP4F11, CYP4F2, DDHD1, DNMT3A, DOK5, EPHA7, EPHX1, FCGR3A, FPGS, G6PD, GALNT18, GATA3, GATA4, GGCX, GSTM1, HLA-A, HLA-B, HLA-C, HLA-DQB1, HLA-DRB3, HNF4A, IL6R, NAT2, NEDD4, NQO1, NR1I3, POR, PYGL, SERPINE1, SLC22A8, SLCO2B1, STX1B, STX4, THBD, UGT1A1, UGT1A3, UGT1A7, VDR, VKORC1, VKORC1L1

Column: mmc1.xlsx-S3-_COVID-19_Novel_variants-Gene_refGene
Genes (21): ABCC4, CES1, CYP1A1, CYP2A6, CYP2B6, CYP2C18, F2, FGF2, NAT2, NUDT6, PADI4, SLC10A1, SLC15A1, SLC15A2, SLC22A1, SLC22A2, SLC22A4, SLCO1B1, SLCO2B1, SLCO4C1, XDH

Column: mmc1.xlsx-S5-Post_COVID-19_annotation-Gene
Genes (220): ABCB1, ACE, ACE2, ACY3, ADM, ADORA1, ADRB1, ADRB2, ADRB3, AGAP3, AGT, AGTR1, AHR, AKT1, ANKK1, ANO2, APOB, APOC3, ATP10A, ATP1A2, BDKRB1, BDKRB2, BDNF, BMP5, C3, CACNA1C, CAMK1D, CCL2, CELF4, CEP68, CERKL, CES1, CHAT, CHIA, CNR1, COL26A1, COMT, CRHR2, CYP11B2, CYP1A1, CYP1A2, CYP1B1, CYP2B6, CYP2C19, CYP2C8, CYP2C9, CYP2D6, CYP3A4, CYP3A43, CYP3A5, CYP4F2, DRD1, DRD2, DRD3, DTNBP1, ECHS1, EDN1, EFR3A, EIF2AK4, EPM2A, ERICH3, EYA1, F13A1, FAAH, FCER1G, FCN2, FGF2, FKBP5, FMO1, FMO3, FSIP1, G6PD, GABRA6, GABRP, GABRQ, GAL, GCG, GDNF, GIPR, GLDC, GLP1R, GNB3, GP1BA, GP6, GPR83, GRIA3, GRID2, GRIN2B, GRK4, GRK5, GRM3, GRM7, GSK3B, GSTM1, GSTM3, GSTT1, HLA-DPB1, HLA-DQB1, HLA-DRB3, HNMT, HRH3, HRH4, HTR1A, HTR1B, HTR2A, HTR2C, HTR3A, HTR3B, IL11, IL1A, IL1B, IL4, INVS, ITGA2, ITGB3, ITIH3, KCNE1, KCNH2, KCNK3, KMT2E, LEP, LRRC15, LTC4S, MC4R, MDGA2, MIEF2, MMP3, MTHFR, MTR, MYOM2, NAT2, NCAM1, NECAB1, NEDD4L, NFIB, NOS1AP, NOS3, NPHS1, NR1H3, NR1I2, NR3C2, NRG3, NRXN1, NTRK1, NTRK2, NUBPL, OPRM1, P2RY1, PAPLN, PDE4D, PEAR1, PLA2G4A, PLCD3, PLCG1, PLEKHH2, PMCH, PNPLA3, PPA2, PPARG, PRCP, PTGER2, PTGER3, PTGIR, PTGS1, PTGS2, PTPRD, RABEP1, REEP5, RFK, RGS4, RORA, SERPINE1, SH2B1, SH2B3, SKIC3, SLC22A1, SLC25A31, SLC30A9, SLC4A1, SLC6A12, SLC6A2, SLC6A3, SLC6A4, SLC7A5, SLCO1B1, SLCO1B3, SPOPL, SRP19, STK39, SULT1A1, SULT1A3, SULT1C3, SV2C, TAAR6, TAPBP, TBC1D1, TBXA2R, TBXAS1, TEX10, TGFB1, THRA, TJP1, TLR3, TNFRSF11A, TPH1, TPH2, TPMT, TREML4, TRPV1, TSC1, TSPAN5, UGT1A1, UGT1A3, UGT1A6, UGT2B15, UGT2B7, VEGFA, WBP2NL, ZBTB22, ZNF385D

Column: mmc1.xlsx-S6-post_COVID-19_novel_variant-Gene_refGene
Genes (50): ABCC11, ABCC4, ACE, ADRA1A, ADRA2A, AKR1B10, AKR1C3, AMACR, ASMT, ASZ1, CACNA1A, CACNA1B, CACNA1H, CACNG1, CES1, CFTR, CHRNA5, CHRNA7, CYP19A1, CYP1A1, CYP2A6, CYP2C18, FAAH, FABP2, GRIN3A, HCN2, HRH1, HRH4, HTR1D, INSRR, KCNQ2, KCNQ3, MTHFR, NAT2, PPARG, SIGMAR1, SLC10A1, SLC15A1, SLC15A2, SLC22A1, SLC22A2, SLC22A4, SLC2A9, SLCO2B1, TNFAIP6, TRPV1, UGT1A1, UGT1A3, UGT1A5, UGT2B10
